Paper: PMC12426957
Gene lists read by software from the paper's tables and supplementary files (Rummagene). Names were converted to human gene symbols, whatever the organism studied; row order is not kept.

Column: mbrc-14-249.nxml-Table_1-Genes
Genes (25): ABCC4 ABCG2 DLL1 DVL1 GAPDH HES1 HES5 HEY1 HEY2 LEF1 LRP6 MAML1 MMP10 MMP2 MMP3 MMP7 MMP9 NOTCH1 NOTCH2 NOTCH3 SNAI1 SNAI2 TWIST1 VOPP1 WNT1
